Gene lists read by software from the paper's tables and supplementary files (Rummagene). Names were converted to human gene symbols, whatever the organism studied; row order is not kept.

Genes (5): BNIP3, BNIP3L, FUNDC1, MFN2, PINK1
Column: 41467_2023_42154_MOESM4_ESM.xlsx-Fig_s5a-Unnamed_1
Caption: Source Data

Paper: PMC10576802
